Paper: PMC12187686 (part 3 of 4)
Source: Rummagene, which extracts columns of genes from supplementary tables. Genes are given as human symbols even where the study used another organism, and not in the table's order.

Column: Table3.xlsx-P6-Unnamed_15
Genes (647): AADACL3, ABCA3, ABCA4, ABCC2, ACADVL, ACKR5, ACOT12, ACRV1, ACSM2A, ACTBL2, ACTL9, ADAMTS17, ADAMTS18, ADAMTS8, ADARB2, ADCK5, ADGRG4, ADGRG7, ADGRV1, ADH1B, AGAP9, AGO3, AHNAK2, AKAP17A, ALPG, ALPK2, ANK2, ANKK1, ANKRD11, ANKRD2, ANKRD33, ANO5, ANPEP, AOX1, AP2M1, APOBEC3H, ARHGAP21, ARHGAP26, ARHGAP42, ARHGEF16, ARID1A, ARID3A, ARMC8, ASB14, ASB15, ASMTL, ASXL1, ATAD2, ATP8B4, ATR, B3GNT8, BARD1, BAZ2A, BBS4, BCKDK, BCL9, BLTP1, BMP2, BPIFB1, BRCA2, BRINP1, BSN, C10orf71, C11orf42, C19orf73, C3orf49, C6orf120, CACNA1B, CATSPERD, CCDC110, CCDC116, CCDC121, CCDC15, CCDC70, CCR7, CCZ1, CD109, CD22, CDC40, CDCP1, CDH12, CDKL3, CDKN2AIP, CENPM, CEP135, CEP164, CFAP221, CFAP36, CFAP44, CFAP46, CFAP47, CFAP57, CGN, CGNL1, CHD4, CHD5, CHIC2, CHRNA3, CHST10, CHST5, CIZ1, CLEC16A, CLPB, CMKLR1, CNTN3, CNTN5, COG3, COG5, COL12A1, COL17A1, COL6A2, COL6A5, COL6A6, CPAP, CPE, CPT1B, CRACD, CSN2, CTNNB1, CTSL, CTSV, CUBN, CXorf58, CYB5D1, CYFIP1, CYP11B1, CYP4A11, CYP4A22, CYP4F8, CYP4V2, D2HGDH, DAB1, DAPK1, DCAF12L1, DCDC2, DCHS1, DDX23, DDX4, DEPDC7, DGKG, DGKK, DHTKD1, DKK1, DLC1, DLL4, DMD, DNAH11, DNAH17, DNAH5, DNAH7, DNAH8, DNAJC14, DOCK10, DOCK4, DOCK8, DOP1B, DYNC1H1, E2F7, ECH1, ECHDC3, EDC4, EDEM1, EIF1, EIF3B, EML2, ENO3, EPHA2, ERAP1, ERVV-1, ESPL1, ETS2, EXOSC10, EXT1, F2, FAAH2, FAM187A, FAM222B, FAM234B, FAR2, FARS2, FAT4, FBN2, FBXL18, FBXO45, FBXO46, FCN2, FEZF1, FHIP1B, FLG, FLG2, FLNC, FOXJ3, FOXO1, FRAS1, FRG2C, FSTL1, FSTL4, FUT2, FUT5, FUT6, GBP1, GCFC2, GDF15, GEMIN5, GLIS3, GMEB2, GMIP, GMPPB, GOLGA2, GOLGB1, GPBP1, GPC2, GPR162, GPR173, GPR39, GPR45, GRHPR, GRIA3, GRIN2C, H6PD, HASPIN, HCAR2, HECTD1, HEMK1, HEPHL1, HEXA, HHIPL1, HIP1R, HIVEP1, HOMER2, HOXA3, HOXA7, HPR, HPX, HRG, HRNR, HROB, HSD17B10, IFIT2, IFRD2, IGFN1, IGHMBP2, IGLL1, IKBKE, IL13, IL17RA, IL27RA, INHBC, INSL4, IP6K1, IP6K2, IQCC, IQGAP3, IRS1, ITGA4, ITGA6, ITGA8, ITPR1, ITPRIPL1, JAG2, JRK, KAZN, KBTBD4, KCNA4, KCNC1, KCNK13, KCNMB3, KCTD6, KDM4C, KIF19, KIF2A, KIT, KLF3, KLK8, KLRC2, KMT2A, KMT2C, KRAS, KRT32, KRT73, L3MBTL4, LAMTOR5, LGALS14, LIFR, LIMD2, LIN54, LIPH, LMBRD1, LNX2, LOXHD1, LPXN, LRIF1, LRIG3, LRIT2, LRP1B, LRRTM1, LRTM3, M1AP, MAGEB4, MAGED2, MAP1A, MAP1B, MAP3K21, MATR3, MBNL1, MCTP2, MFHAS1, MFNG, MFSD6, MGAT2, MILR1, MKI67, MLLT10, MMP17, MMRN1, MMS19, MORC4, MORN1, MOV10L1, MPEG1, MPO, MRC1, MRFAP1L1, MRPL57, MRPS35, MTFMT, MUC12, MUC16, MUC5AC, MX2, MXRA5, MYLK, MYO3A, MYO5A, MYO9B, MYOD1, MYOM1, MYORG, NAA25, NALCN, NAV3, NBEAL2, NCAM1, NCOA5, NDUFA11, NDUFV1, NEFM, NEUROG3, NFAT5, NFE2, NKTR, NLRP13, NLRP6, NLRX1, NOA1, NOVA1, NPHS1, NR4A3, NRAP, NRIP1, NRK, NRXN1, NRXN3, NSUN7, NTF3, NUDT11, NUDT18, NUFIP1, NUP153, NUP210, NUTM1, NXF1, OAS3, OBSCN, OGA, OLFM2, OLFML2B, OR13C9, OR2A25, OR2G2, OR2S2, OR4C46, OR4D9, OR51B2, OR52I2, OR52R1, OR5A2, OR5H14, OR6N1, OR7D4, OR8H2, OR8J3, OSBP, OVCH1, P2RX7, P2RY10, P4HA3, PABPC5, PACC1, PAF1, PAN2, PCDHA2, PCDHA3, PCDHA4, PCDHA5, PCDHA8, PCDHB6, PCDHGA7, PCDHGC3, PCLO, PCM1, PCNX2, PCNX4, PDGFD, PDHA1, PDLIM5, PDZD8, PEAK1, PEX5L, PFKFB1, PGBD2, PHF2, PIM2, PKD1L3, PKHD1, PLA2G4E, PLAU, PLCB2, PLCD3, PLCE1, PLEKHA8, PLET1, PLPPR4, PLVAP, PMS2, PODXL, POLH, POLR1A, POU6F2, PPP1R9A, PPP4R3C, PPT1, PQBP1, PRAMEF19, PREB, PRKD3, PROZ, PRR14L, PRSS12, PRX, PSEN1, PSG6, PSMD9, PTPRO, PURA, PWWP3A, PXDNL, PXN, RAB34, RAG1, RALGPS2, RAPGEF4, RAX, RBMXL3, RDH11, RELN, RESF1, RFC2, RFX8, RFXANK, RIPOR3, RMND1, RNF168, RNPEP, RPP38, RRP1, RTL3, RTP1, RYR2, SACK1C, SALL1, SAMD4B, SCNN1B, SDHAF1, SEC16B, SEMA6B, SERF2, SESTD1, SETX, SGO2, SH3BP4, SH3RF2, SHD, SHOC2, SHPRH, SIPA1L3, SIX4, SLC14A1, SLC22A16, SLC22A31, SLC22A9, SLC24A3, SLC25A3, SLC2A13, SLC2A4RG, SLC38A4, SLC9A5, SLITRK3, SMARCA2, SMARCA4, SMIM3, SMPD1, SMPD2, SOD3, SORBS2, SP7, SPAG16, SPANXB1, SPARCL1, SPATA31D1, SPATA31E1, SPEF2, SPEN, SPMIP4, SPNS1, ST3GAL4, STAT2, STAT6, STAU2, STEAP2, STK33, STK35, STOX2, STXBP2, STXBP3, SVEP1, SVIL, SYTL1, TAAR5, TAAR6, TADA2B, TANGO6, TASOR2, TBC1D31, TEC, TEKT1, TELO2, TEP1, TESK1, TEX14, TEX30, TG, TGM3, THSD7B, TIAM2, TIMELESS, TKTL2, TLL1, TMEM236, TMEM260, TMEM267, TMF1, TMPRSS11F, TNR, TRAPPC12, TREML2, TRIM32, TRIM41, TRIM58, TRMT6, TRPM7, TRUB1, TSACC, TSC2, TSC22D1, TSPAN7, TTC6, TTLL5, TTN, TUBA3D, TUBGCP6, TULP4, TXK, TYW1B, UBE2J1, UBR4, UBTD1, USP9X, UTP14A, UTP15, UTS2, VAPA, VAV1, VIPAS39, VSNL1, VWA8, WDHD1, WDR33, WDR77, WHAMM, WNT8B, WWP2, ZBBX, ZBED4, ZBTB5, ZC3H14, ZCWPW2, ZFHX3, ZFHX4, ZFP64, ZMYND11, ZMYND8, ZNF169, ZNF207, ZNF217, ZNF219, ZNF233, ZNF26, ZNF264, ZNF281, ZNF30, ZNF350, ZNF398, ZNF407, ZNF416, ZNF462, ZNF480, ZNF540, ZNF544, ZNF577, ZNF607, ZNF608, ZNF610, ZNF615, ZNF646, ZNF695, ZNF701, ZNF71, ZNF775, ZNF792, ZNF799, ZNF836, ZNRF4, ZP3, ZSCAN25, ZWINT, ZXDB

Column: Table3.xlsx-P7-Unnamed_6; Table3.xlsx-P7-Unnamed_15
Genes (100): ABCA13, ACACB, ACAN, ADGRL1, ARHGAP45, ATG16L1, ATOSA, B3GALT1, BPHL, C10orf71, C7, CABCOCO1, CACNA1H, CCDC88B, CFTR, CHD2, CHD7, CHGB, COL7A1, CPSF6, CREBZF, CTAGE15, DENND2C, DLC1, DPYSL4, ELAPOR2, EPOR, FAT4, FBXL7, FKBP6, FKBP9, GNL2, GOLGA6L6, GRIN2C, GRIP1, H1-2, H2BC11, H3C3, HSD17B14, IDH3G, IGSF8, KCNA4, KCND1, KIAA0586, KPRP, KRAS, KRT71, KRTAP15-1, LAMC3, LYST, MAP1A, MATK, MEOX2, MTIF2, MUC16, MYBPC3, MYCBP2, NBPF3, NGLY1, OR4Q3, OR8B2, PAPLN, PAX7, PCDH9, PKP3, POLR2A, PPP2R5B, PZP, RADIL, RERE, RFPL4A, RNF43, RTL9, RTTN, RWDD2B, RYR2, SEZ6L2, SLC35G5, SLC6A6, SPATA6L, SPECC1, SPEG, STAG1, SYCP2, TAF2, TCL1A, TEX15, TMOD1, TP53, TPR, TRAPPC13, TRIM42, TRMT1L, USP38, VCAN, WDR87, XPC, ZMIZ1, ZSCAN31, ZSCAN9

Column: Table3.xlsx-P8-Unnamed_6
Genes (624): ABCA7, ABCC9, ABI3BP, ACIN1, ADAM15, ADAM22, ADAM33, ADAR, ADGRV1, ADIPOR2, ADNP, ADRB2, AFMID, AGBL1, AHCTF1, AHDC1, AKAP1, ALB, ALDH2, ALS2, AMDHD2, AMOT, ANK1, ANKRD11, ANKRD35, AP4M1, APBA1, APLNR, APOB, AREL1, ARHGAP17, ARHGAP32, ARHGAP45, ARHGEF17, ARHGEF28, ARID4A, ARMC6, ARPC4, ASB7, ASCC3, ASIC4, ATG2B, ATL2, ATP13A2, ATP1A4, ATP1B4, ATP5MF-PTCD1, ATP6V0A2, ATXN3L, AUTS2, BARD1, BCL9, BCORL1, BEND4, BHLHE40, BIRC6, BLOC1S2, BLTP1, BMP10, BPIFB4, BRAF, BRCA2, BRD1, BRIX1, BTBD3, BUB1B, C1QTNF9B, C3orf52, C5AR1, C6, C8orf88, CADPS2, CALD1, CALHM4, CAMKK2, CAND1, CAPRIN1, CAVIN2, CC2D2A, CCAR2, CCDC169, CCDC33, CCDC50, CCDC68, CCDC77, CCN6, CD209, CD5L, CDC42BPA, CDC5L, CDK16, CDK5RAP3, CDON, CERT1, CFAP299, CFAP47, CFAP92, CFAP97, CHID1, CHPT1, CHRNA6, CHUK, CHURC1-FNTB, CITED1, CLEC3B, CNBD1, COL12A1, COL18A1, COL4A6, COL6A3, CPT2, CRB1, CREBBP, CRIM1, CTNNA3, CTPS2, CTRC, CTSC, CTSV, CUL9, CXXC1, CYP2R1, CYP3A5, DACH1, DCHS1, DCLK1, DDX53, DGKI, DHH, DHX30, DLEC1, DMRTA1, DMXL1, DNAAF10, DNAAF2, DNAH11, DNAH3, DNAH6, DNAJC13, DOCK11, DOCK6, DPYSL2, DSG1, DTNB, DUSP16, DYNC1H1, DYNC1I1, DYTN, EDC3, EFCC1, EI24, EIF3F, EIF4G1, ELAPOR2, ELAVL4, EP400, EPB41L4B, ERAP1, ERCC6L2, ERLEC1, ERVFRD-1, ESM1, ESR2, ETFRF1, ETV4, EYS, F8, FAM114A1, FAM193A, FAM43B, FAM91A1, FASN, FBN1, FBXO17, FBXO7, FERMT3, FGFR4, FKBP11, FKBP15, FKRP, FLG, FLG2, FMNL1, FOXI3, FOXK2, FOXP3, FREM3, FYB1, GABARAPL1, GALC, GALNT17, GAREM1, GARIN3, GATB, GCKR, GDPD2, GJA5, GLCE, GNAI1, GNAI2, GPAA1, GPC6, GPR142, GPR180, GRIK4, GRIK5, GRM7, GSAP, GSK3B, GTF2IRD2, GTSF1L, GZMA, H4C3, HCCS, HCFC1, HECTD4, HMCN1, HMMR, HMOX1, HNRNPM, HNRNPR, HSD17B4, HSPH1, HTR1A, HTR7, HUS1, HUWE1, HYOU1, IARS1, IGF2BP1, IGSF22, IL18RAP, INTS11, INTS8, IPO9, IQUB, ITCH, JADE2, JMJD1C, KANK2, KANK3, KAT2B, KCNA3, KCNG3, KCNN4, KCNQ1, KCNS3, KCNU1, KDM2A, KHNYN, KIAA1614, KIF1B, KIF2A, KLHL15, KLHL26, KRAS, LACTB2, LCK, LGALS12, LGALS14, LIPH, LLGL1, LMF1, LRP1B, LRP2, LRRC69, LRRC8B, LRRK2, LRRN4, LTBP1, LVRN, MACF1, MAIP1, MAK, MAP1A, MAP1B, MAP3K1, MAP3K21, MAPK1, MASP1, MCM9, MDM2, MEGF8, MEI1, MERTK, MFSD2B, MFSD6, MICAL2, MICALL2, MINDY1, MKI67, MORC4, MRGPRD, MRGPRX4, MTMR11, MTMR7, MTOR, MUC16, MYBBP1A, MYBL2, MYH7B, MYO15B, MYO18B, MYOM3, NAA35, NAALADL2, NADSYN1, NAGA, NAP1L2, NAV2, NBEA, NBN, NCKAP1L, NCKAP5, NCOA3, NCOA6, NDUFB11, NEB, NEFL, NEFM, NEO1, NEURL1, NEXN, NFE2L3, NFKBIA, NFKBIE, NFX1, NHS, NISCH, NLGN3, NLRP14, NLRP8, NOCT, NOM1, NOTCH3, NPAP1, NPFFR2, NR6A1, NUDCD3, NWD1, OBI1, OBSCN, OCRL, OMG, OPA1, OPRK1, OR2AG1, OR2V1, OR52L1, OS9, OSBP2, OSTM1, OVCH1, P3H2, P3H3, PAGE3, PARD3, PATJ, PBOV1, PC, PCDH15, PCDH17, PCDHB16, PCDHGB4, PCDHGB6, PCDHGB7, PCK2, PCNX3, PCSK4, PDCD11, PDE7B, PDLIM4, PDZD8, PELP1, PER2, PEX5L, PFAS, PFKFB2, PHF12, PHF19, PHF8, PHKA1, PHLPP2, PIGX, PIK3CA, PKD1L1, PKHD1, PKNOX1, PLAAT3, PLCB3, PLCL1, PLP2, PLPPR2, PNMA5, PNPLA1, POGLUT1, POLE, POLQ, POLR2B, POMC, PON3, PPFIA2, PPP1CB, PPP1R3A, PPP4R3C, PRDM2, PRDM8, PRKAG3, PRKX, PRMT3, PROSER3, PRRC2B, PTGFRN, PTPN21, PTPRU, PTTG1, R3HCC1L, RAB11FIP4, RAD21L1, RAD54L2, RALGAPB, RAPGEF2, RBM12, RBM20, RBM8A, REC114, REPS1, REST, RFFL, RFX7, RGL4, RHOBTB1, RIPK2, RIPOR2, RIT2, RMND5B, RNASEH2B, RNF169, RNF213, RNMT, ROPN1, RPGRIP1, RPTOR, RPUSD2, RRBP1, RREB1, RSPO4, RUBCN, RUFY3, RXFP2, RYR1, S1PR2, SAMSN1, SATL1, SBF2, SCAF11, SCEL, SCML2, SCN10A, SCN8A, SCP2, SDF2L1, SEBOX, SEC22A, SEMG1, SEMG2, SEPTIN11, SEPTIN4, SERPINA3, SERPINB3, SERTM1, SESN1, SGK1, SGPL1, SH2B3, SH2D5, SH3PXD2B, SHMT2, SIPA1L3, SKOR2, SLC12A4, SLC13A4, SLC16A5, SLC17A3, SLC17A4, SLC23A3, SLC2A12, SLC35D2, SLC35F6, SLC4A11, SLC4A4, SLC9A4, SLITRK6, SMG1, SMIM20, SMPD3, SMTNL1, SNAPC2, SNRNP200, SNX10, SNX24, SORCS1, SP9, SPATA20, SPINDOC, SPRY2, SPTA1, SPTBN5, SSX5, STAG2, STARD8, STIL, STK38L, SUGP2, SULT1C3, SUN1, SVIL, SYDE2, SYK, SYNGR1, TAB3, TACC1, TANC2, TBC1D13, TBC1D32, TCF7L1, TCP11L1, TECPR1, TEKT4, TENM2, TET2, TET3, TFG, TFIP11, TGFBR3, TGM1, THADA, THUMPD1, TIMM50, TK1, TLDC2, TLR4, TMC2, TMC3, TMEM100, TMEM178A, TMEM63A, TP53, TPCN2, TRAF3, TRAIP, TRDMT1, TRIM48, TRIM58, TRIML2, TRIP12, TRPM8, TSSK1B, TTC21B, TTC24, TTN, TUBA4A, TUFM, TXK, TXLNA, UBA1, UBE2O, UBE3C, UBN2, UBXN6, UGP2, UGT1A8, UGT2B4, UMODL1, UNC5B, USP13, USP29, USP37, USP7, UTS2R, VPS13B, WASHC5, WDR90, WIPF2, WNT6, WRAP53, WRN, WTAP, WWC1, XIRP1, XIRP2, XPO5, YJU2B, ZBTB46, ZC3H18, ZDBF2, ZDHHC17, ZFAND4, ZFP90, ZFTRAF1, ZFYVE26, ZHX3, ZIC3, ZMYM2, ZNF169, ZNF26, ZNF292, ZNF345, ZNF461, ZNF469, ZNF480, ZNF493, ZNF534, ZNF579, ZNF584, ZNF608, ZNF695, ZNF703, ZNF711, ZNF775, ZNF813, ZPLD1, ZSCAN29, ZXDC

Column: Table3.xlsx-P8-Unnamed_15
Genes (621): ABCA7, ABCC9, ABI3BP, ACIN1, ADAM15, ADAM22, ADAM33, ADAR, ADGRV1, ADIPOR2, ADNP, ADRB2, AFMID, AGBL1, AHCTF1, AHDC1, AKAP1, ALB, ALDH2, ALS2, AMDHD2, AMOT, ANK1, ANKRD11, ANKRD35, AP4M1, APBA1, APLNR, APOB, AREL1, ARHGAP17, ARHGAP32, ARHGAP45, ARHGEF17, ARHGEF28, ARID4A, ARMC6, ARPC4, ASB7, ASCC3, ASIC4, ATG2B, ATL2, ATP13A2, ATP1A4, ATP1B4, ATP6V0A2, ATXN3L, AUTS2, BARD1, BCL9, BCORL1, BEND4, BHLHE40, BIRC6, BLOC1S2, BLTP1, BMP10, BPIFB4, BRAF, BRCA2, BRD1, BRIX1, BTBD3, BUB1B, C3orf52, C5AR1, C6, C8orf88, CADPS2, CALD1, CALHM4, CAMKK2, CAND1, CAPRIN1, CAVIN2, CC2D2A, CCAR2, CCDC169, CCDC33, CCDC50, CCDC68, CCDC77, CCN6, CD209, CD5L, CDC42BPA, CDC5L, CDK16, CDK5RAP3, CDON, CERT1, CFAP299, CFAP47, CFAP92, CFAP97, CHID1, CHPT1, CHRNA6, CHUK, CITED1, CLEC3B, CNBD1, COL12A1, COL18A1, COL4A6, COL6A3, CPT2, CRB1, CREBBP, CRIM1, CTNNA3, CTPS2, CTRC, CTSC, CTSV, CUL9, CXXC1, CYP2R1, CYP3A5, DACH1, DCHS1, DCLK1, DDX53, DGKI, DHH, DHX30, DLEC1, DMRTA1, DMXL1, DNAAF10, DNAAF2, DNAH11, DNAH3, DNAH6, DNAJC13, DOCK11, DOCK6, DPYSL2, DSG1, DTNB, DUSP16, DYNC1H1, DYNC1I1, DYTN, EDC3, EFCC1, EI24, EIF3F, EIF4G1, ELAPOR2, ELAVL4, EP400, EPB41L4B, ERAP1, ERCC6L2, ERLEC1, ERVFRD-1, ESM1, ESR2, ETFRF1, ETV4, EYS, F8, FAM114A1, FAM193A, FAM43B, FAM91A1, FASN, FBN1, FBXO17, FBXO7, FERMT3, FGFR4, FKBP11, FKBP15, FKRP, FLG, FLG2, FMNL1, FOXI3, FOXK2, FOXP3, FREM3, FYB1, GABARAPL1, GALC, GALNT17, GAREM1, GARIN3, GATB, GCKR, GDPD2, GJA5, GLCE, GNAI1, GNAI2, GPAA1, GPC6, GPR142, GPR180, GRIK4, GRIK5, GRM7, GSAP, GSK3B, GTF2IRD2, GTSF1L, GZMA, H4C3, HCCS, HCFC1, HECTD4, HMCN1, HMMR, HMOX1, HNRNPM, HNRNPR, HSD17B4, HSPH1, HTR1A, HTR7, HUS1, HUWE1, HYOU1, IARS1, IGF2BP1, IGSF22, IL18RAP, INTS11, INTS8, IPO9, IQUB, ITCH, JADE2, JMJD1C, KANK2, KANK3, KAT2B, KCNA3, KCNG3, KCNN4, KCNQ1, KCNS3, KCNU1, KDM2A, KHNYN, KIAA1614, KIF1B, KIF2A, KLHL15, KLHL26, KRAS, LACTB2, LCK, LGALS12, LGALS14, LIPH, LLGL1, LMF1, LRP1B, LRP2, LRRC69, LRRC8B, LRRK2, LRRN4, LTBP1, LVRN, MACF1, MAIP1, MAK, MAP1A, MAP1B, MAP3K1, MAP3K21, MAPK1, MASP1, MCM9, MDM2, MEGF8, MEI1, MERTK, MFSD2B, MFSD6, MICAL2, MICALL2, MINDY1, MKI67, MORC4, MRGPRD, MRGPRX4, MTMR11, MTMR7, MTOR, MUC16, MYBBP1A, MYBL2, MYH7B, MYO15B, MYO18B, MYOM3, NAA35, NAALADL2, NADSYN1, NAGA, NAP1L2, NAV2, NBEA, NBN, NCKAP1L, NCKAP5, NCOA3, NCOA6, NDUFB11, NEB, NEFL, NEFM, NEO1, NEURL1, NEXN, NFE2L3, NFKBIA, NFKBIE, NFX1, NHS, NISCH, NLGN3, NLRP14, NLRP8, NOCT, NOM1, NOTCH3, NPAP1, NPFFR2, NR6A1, NUDCD3, NWD1, OBI1, OBSCN, OCRL, OMG, OPA1, OPRK1, OR2AG1, OR2V1, OR52L1, OS9, OSBP2, OSTM1, OVCH1, P3H2, P3H3, PAGE3, PARD3, PATJ, PBOV1, PC, PCDH15, PCDH17, PCDHB16, PCDHGB4, PCDHGB6, PCDHGB7, PCK2, PCNX3, PCSK4, PDCD11, PDE7B, PDLIM4, PDZD8, PELP1, PER2, PEX5L, PFAS, PFKFB2, PHF12, PHF19, PHF8, PHKA1, PHLPP2, PIGX, PIK3CA, PKD1L1, PKHD1, PKNOX1, PLAAT3, PLCB3, PLCL1, PLP2, PLPPR2, PNMA5, PNPLA1, POGLUT1, POLE, POLQ, POLR2B, POMC, PON3, PPFIA2, PPP1CB, PPP1R3A, PPP4R3C, PRDM2, PRDM8, PRKAG3, PRKX, PRMT3, PROSER3, PRRC2B, PTGFRN, PTPN21, PTPRU, PTTG1, R3HCC1L, RAB11FIP4, RAD21L1, RAD54L2, RALGAPB, RAPGEF2, RBM12, RBM20, RBM8A, REC114, REPS1, REST, RFFL, RFX7, RGL4, RHOBTB1, RIPK2, RIPOR2, RIT2, RMND5B, RNASEH2B, RNF169, RNF213, RNMT, ROPN1, RPGRIP1, RPTOR, RPUSD2, RRBP1, RREB1, RSPO4, RUBCN, RUFY3, RXFP2, RYR1, S1PR2, SAMSN1, SATL1, SBF2, SCAF11, SCEL, SCML2, SCN10A, SCN8A, SCP2, SDF2L1, SEBOX, SEC22A, SEMG1, SEMG2, SEPTIN11, SEPTIN4, SERPINA3, SERPINB3, SERTM1, SESN1, SGK1, SGPL1, SH2B3, SH2D5, SH3PXD2B, SHMT2, SIPA1L3, SKOR2, SLC12A4, SLC13A4, SLC16A5, SLC17A3, SLC17A4, SLC23A3, SLC2A12, SLC35D2, SLC35F6, SLC4A11, SLC4A4, SLC9A4, SLITRK6, SMG1, SMIM20, SMPD3, SMTNL1, SNAPC2, SNRNP200, SNX10, SNX24, SORCS1, SP9, SPATA20, SPINDOC, SPRY2, SPTA1, SPTBN5, SSX5, STAG2, STARD8, STIL, STK38L, SUGP2, SULT1C3, SUN1, SVIL, SYDE2, SYK, SYNGR1, TAB3, TACC1, TANC2, TBC1D13, TBC1D32, TCF7L1, TCP11L1, TECPR1, TEKT4, TENM2, TET2, TET3, TFG, TFIP11, TGFBR3, TGM1, THADA, THUMPD1, TIMM50, TK1, TLDC2, TLR4, TMC2, TMC3, TMEM100, TMEM178A, TMEM63A, TP53, TPCN2, TRAF3, TRAIP, TRDMT1, TRIM48, TRIM58, TRIML2, TRIP12, TRPM8, TSSK1B, TTC21B, TTC24, TTN, TUBA4A, TUFM, TXK, TXLNA, UBA1, UBE2O, UBE3C, UBN2, UBXN6, UGP2, UGT1A8, UGT2B4, UMODL1, UNC5B, USP13, USP29, USP37, USP7, UTS2R, VPS13B, WASHC5, WDR90, WIPF2, WNT6, WRAP53, WRN, WTAP, WWC1, XIRP1, XIRP2, XPO5, YJU2B, ZBTB46, ZC3H18, ZDBF2, ZDHHC17, ZFAND4, ZFP90, ZFTRAF1, ZFYVE26, ZHX3, ZIC3, ZMYM2, ZNF169, ZNF26, ZNF292, ZNF345, ZNF461, ZNF469, ZNF480, ZNF493, ZNF534, ZNF579, ZNF584, ZNF608, ZNF695, ZNF703, ZNF711, ZNF775, ZNF813, ZPLD1, ZSCAN29, ZXDC

Column: Table3.xlsx-P9-Unnamed_6
Genes (758): AACS, ABCA4, ABCB7, ABCG1, ABL1, ABRAXAS2, ABTB1, ACIN1, ACSM3, ACSM6, ACTN3, ACTN4, ADAMTSL1, ADAMTSL3, ADCY3, ADCY7, ADGRG4, ADGRV1, AFM, AGFG1, AGO1, AGO4, AHNAK, AHR, AIM2, AKAP13, AKAP4, ALAS2, ALG12, AMER1, AMOTL1, ANK2, ANK3, ANKAR, ANKRD26, ANKRD34C, ANKRD44, ANKS1A, AP5M1, APAF1, APC, APOB, ARAP3, ARHGAP4, ARHGAP40, ARHGAP8, ARHGEF18, ARID3C, ARMH4, ASAH2, ASH1L, ASIC1, ASIC5, ASPHD1, ASXL1, ATF6, ATF7-NPFF, ATP10B, ATP13A3, ATP5F1B, ATP6V0A1, ATP7B, ATRIP, ATXN7L1, B3GNT3, BBX, BCR, BDKRB2, BEND5, BLTP2, BLTP3A, BMAL1, BMP4, BPHL, BPTF, BRCA2, BRINP3, BTN2A2, BTN3A2, BUD13, C18orf54, C1QTNF2, C4BPA, C4orf54, C5AR1, CALB1, CALCOCO1, CAPRIN2, CARD14, CASTOR1, CASZ1, CATSPER1, CATSPERT, CAVIN2, CC2D2B, CCDC80, CCDC83, CCER1, CCL26, CCNB3, CCR1, CD101, CD180, CD1B, CD82, CDH13, CDK5, CDK5R1, CDKL2, CELSR2, CENPF, CENPS, CEP152, CEP290, CEP350, CEP85L, CERCAM, CFAP61, CFH, CFHR4, CFTR, CGN, CHD7, CHID1, CHMP4C, CHPF, CHRNA2, CHRNB3, CHSY3, CIDEA, CIT, CLN6, CLTC, CNOT12, CNOT6, CNR2, COL1A1, COL27A1, COL2A1, COPA, COPB2, COPS2, CPT2, CR1L, CRAT, CREB3L4, CRP, CRYBG3, CSE1L, CSMD3, CSPG4, CST1, CSTF3, CTNND2, CUBN, CWC22, CXCR6, CYP7B1, DAPK1, DCAF12L2, DDX31, DEFB112, DENND4B, DGKH, DHDDS, DIAPH2, DIPK2B, DISP1, DLD, DLGAP4, DMXL2, DNAH1, DNAH3, DNAH5, DNAH6, DNAH7, DNAI3, DNAJC30, DNASE1L3, DNPEP, DOCK10, DOCK11, DOCK2, DOCK9, DUSP9, DYNC2I1, EBI3, EFCAB5, EFL1, EHHADH, EIF2AK3, EIF3B, EIF4G1, EIF5B, ELAC1, ELAPOR1, ELFN1, ELMOD1, EMC7, ENO3, ENO4, ENOSF1, ENPP2, EPSTI1, ERCC6, ERF, ERLEC1, ERVFRD-1, ESF1, EVC2, EWSR1, EXOC1, F2RL2, FAM107B, FAM135B, FAM184A, FANCI, FAT1, FAT4, FBLN1, FBXW7, FCHSD1, FCHSD2, FEZ2, FGD4, FGGY, FHIP1A, FIBP, FICD, FKBP10, FKBP15, FNBP4, FNDC3A, FNDC3B, FNIP2, FRK, FSTL4, FTO, FXR1, FZD1, G0S2, GABPB1, GABRE, GABRG1, GBF1, GCDH, GCKR, GCM2, GCN1, GET3, GJD3, GLYATL3, GNB1, GNPDA2, GOLGA2, GPR158, GPR27, GPRC5D, GPRIN2, GREB1, GRHL1, GRIA1, GRM3, GRM4, GRM8, GSS, GSTM3, GTF3C1, GUF1, H2AC14, H3C11, HABP4, HASPIN, HAUS4, HBG2, HDAC1, HECTD4, HERC1, HEXA, HFM1, HIPK3, HIRA, HIVEP2, HK1, HK2, HMCN2, HNRNPA0, HOXA4, HSD11B2, HSD3B1, HSDL2, HSP90B1, HTATSF1, HTR3E, ICE1, ICE2, IGF1, IGSF1, IHO1, IKZF3, IL1B, IL22RA1, IL24, IL2RB, IL3RA, INF2, INO80E, INSC, INSL6, INTS15, INTS7, IRS1, IRS4, ITIH5, ITPRIPL2, JADE1, JAK2, KANK4, KCNB2, KCNC1, KCNH7, KCNH8, KCNMA1, KCP, KCTD8, KDM3B, KDM4C, KIAA0586, KIF17, KIF21B, KIF24, KIF4A, KIF4B, KLHL38, KMT2A, KMT2C, KNTC1, KRT36, KRTAP26-1, KRTAP4-2, KRTAP6-1, L1CAM, LAMA2, LAMB1, LAMP2, LANCL1, LATS1, LCA5, LCLAT1, LCORL, LGR6, LOXHD1, LPA, LRBA, LRCH1, LRIT1, LRP1B, LRP8, LRRC15, LRRC24, LRRC69, LRRN3, LRTM3, LTB4R, MADD, MAGEB2, MAGEC3, MAGI2, MALRD1, MAN1A2, MAP1A, MAP2K7, MAP3K10, MAP3K14, MAP7D3, MAST2, MBD3, MCM8, MDGA2, ME1, MECOM, MED12, MED23, MED24, MEF2A, MEGF6, MEGF8, METTL18, METTL2A, METTL4, MFSD1, MGAT1, MIEF2, MIGA1, MMP25, MMS22L, MOGS, MORC2, MRFAP1L1, MRPL1, MRPL52, MSH3, MSL3, MTIF2, MTMR12, MTOR, MUC12, MUC16, MUC17, MYH7, MYO3B, N4BP2L2, NAAA, NACA, NBEA, NBEAL1, NBN, NCAM2, NCR2, NDST4, NDUFA9, NDUFAF7, NEB, NEMF, NEO1, NHS, NHSL2, NIN, NLGN4X, NLRC5, NLRP8, NMT1, NOS1, NOTCH2, NOTCH3, NPAT, NPHP3, NQO2, NRAP, NRF1, NRXN1, NT5C3A, NUDT19, NUP42, NYAP2, OAS3, OFD1, OR13H1, OR1N1, OR2A1, OR2D3, OR4D9, OR4K15, OR51B6, OR52R1, OR52W1, OR5M9, OR6J1, OR6N1, OR8G1, OVCH1, OXGR1, P2RY12, P3H2, PAPOLB, PAPPA, PARP8, PARP9, PBRM1, PBX4, PCARE, PCDH1, PCDH10, PCDHA3, PCDHB4, PCDHB6, PCDHB8, PCDHB9, PCDHGB6, PCDHGC5, PCF11, PCK1, PCNX4, PDE1C, PDE4A, PDE5A, PDP1, PDZD2, PELO, PER3, PHF8, PHKA1, PHKA2, PHKB, PHLDB2, PIKFYVE, PITPNM2, PITPNM3, PJA1, PKDCC, PLAGL1, PLCB2, PLP2, PLXDC1, PNN, PNPLA6, POGLUT3, POLI, POLR1B, PP2D1, PPARGC1B, PPCDC, PPEF2, PPFIA1, PPM1J, PPP1R3A, PPP1R9A, PPP2R1A, PPP4R2, PQBP1, PRAMEF2, PRELP, PRMT2, PRMT9, PRPF3, PRPH, PRRC2C, PRUNE2, PSEN1, PSME3, PTGIS, PTPN5, PTPRF, PTPRM, PTPRQ, PTPRT, PTPRZ1, PXDN, RAB11FIP4, RAB37, RAB3GAP2, RABGEF1, RAI2, RAPGEF2, RAPH1, RASAL1, RASGRP2, RB1CC1, RBM5, RCC1, RECQL4, REV3L, RFX3, RGS18, RGS22, RIC1, RIC8B, RIMS1, RIMS2, RLF, RND1, RNF139, RNF150, RNF213, RNF43, RNMT, ROBO3, RP1, RPAP2, RPGRIP1, RPL27, RPS2, RPS6KA1, RPS6KA2, RRAGB, RTL1, RTL9, RUNDC1, RYR1, RYR2, RYR3, SACS, SAGE1, SAMD9, SAXO6, SCD, SCFD2, SCN2A, SCN8A, SCO1, SDS, SENP2, SEPTIN4, SERINC3, SERP1, SETD1A, SETD2, SETD5, SETDB1, SH3TC2, SIRT4, SLC12A1, SLC12A2, SLC17A1, SLC19A2, SLC20A1, SLC22A10, SLC22A9, SLC26A1, SLC28A2, SLC35B4, SLC38A9, SLC44A2, SLC4A8, SLC6A15, SLC7A4, SLC8A2, SLC9A9, SLIT2, SMARCA4, SMARCAL1, SMCP, SMG1, SMG7, SMYD4, SNAPC4, SOCS5, SPAG17, SPATA13, SPATA31D1, SPMIP4, SPRR2G, SPRY3, SRRD, SSH1, ST3GAL1, STARD7, STAT2, STAU2, STK11IP, STK32A, STON1, STRN4, STXBP4, SULT1C4, SULT6B1, SV2A, SYBU, SYT1, SYT17, TACR3, TAF3, TANGO6, TARS2, TAT, TBC1D17, TBCE, TCAIM, TCHHL1, TCP11, TDRD12, TDRD6, TENM2, TENM4, TEX2, TIGD2, TLK1, TM4SF4, TMCC3, TMEM131, TMEM132C, TMEM223, TMEM45B, TMUB2, TNFAIP3, TNKS, TNRC6A, TOPAZ1, TRAF3, TRAM1L1, TRIM32, TRIM42, TRIM66, TRIP12, TRIP4, TRMO, TRMT1L, TRMT5, TROAP, TSKS, TSPAN4, TTC1, TTN, TUBAL3, TXLNG, UBA6, UBE2J1, UNC80, USO1, USP24, USP38, USP46, UTRN, VAC14, VIRMA, VN1R4, VPS11, VPS13D, VPS35, WASF2, WDR5B, WWC1, WWC3, XAF1, XIRP2, XRCC5, XRRA1, YIF1B, YIPF2, YTHDF1, YTHDF3, ZBBX, ZBTB2, ZBTB24, ZBTB37, ZBTB39, ZC3H12A, ZCCHC8, ZFR, ZKSCAN5, ZMPSTE24, ZMYM3, ZMYM6, ZMYND8, ZNF106, ZNF2, ZNF217, ZNF256, ZNF331, ZNF423, ZNF490, ZNF536, ZNF548, ZNF565, ZNF567, ZNF609, ZNF638, ZNF665, ZNF69, ZNF711, ZNF878, ZNF883, ZNF91, ZNFX1, ZRANB1, ZRANB2, ZSWIM8, ZWINT

Column: Table3.xlsx-P9-Unnamed_15
Genes (752): AACS, ABCA4, ABCB7, ABCG1, ABL1, ABRAXAS2, ABTB1, ACIN1, ACSM3, ACSM6, ACTN3, ACTN4, ADAMTSL1, ADAMTSL3, ADCY3, ADCY7, ADGRG4, ADGRV1, AFM, AGFG1, AGO1, AGO4, AHNAK, AHR, AIM2, AKAP13, AKAP4, ALAS2, ALG12, AMER1, AMOTL1, ANK2, ANK3, ANKAR, ANKRD26, ANKRD34C, ANKRD44, ANKS1A, AP5M1, APAF1, APC, APOB, ARAP3, ARHGAP4, ARHGAP40, ARHGEF18, ARID3C, ARMH4, ASAH2, ASH1L, ASIC1, ASIC5, ASPHD1, ASXL1, ATF6, ATP10B, ATP13A3, ATP5F1B, ATP6V0A1, ATP7B, ATRIP, ATXN7L1, B3GNT3, BBX, BCR, BDKRB2, BEND5, BLTP2, BLTP3A, BMAL1, BMP4, BPHL, BPTF, BRCA2, BRINP3, BTN2A2, BTN3A2, BUD13, C18orf54, C1QTNF2, C4BPA, C4orf54, C5AR1, CALB1, CALCOCO1, CAPRIN2, CARD14, CASTOR1, CASZ1, CATSPER1, CATSPERT, CAVIN2, CC2D2B, CCDC80, CCDC83, CCER1, CCL26, CCNB3, CCR1, CD101, CD180, CD1B, CD82, CDH13, CDK5, CDK5R1, CDKL2, CELSR2, CENPF, CEP152, CEP290, CEP350, CEP85L, CERCAM, CFAP61, CFH, CFHR4, CFTR, CGN, CHD7, CHID1, CHMP4C, CHPF, CHRNA2, CHRNB3, CHSY3, CIDEA, CIT, CLN6, CLTC, CNOT12, CNOT6, CNR2, COL1A1, COL27A1, COL2A1, COPA, COPB2, COPS2, CPT2, CR1L, CRAT, CREB3L4, CRP, CRYBG3, CSE1L, CSMD3, CSPG4, CST1, CSTF3, CTNND2, CUBN, CWC22, CXCR6, CYP7B1, DAPK1, DCAF12L2, DDX31, DEFB112, DENND4B, DGKH, DHDDS, DIAPH2, DIPK2B, DISP1, DLD, DLGAP4, DMXL2, DNAH1, DNAH3, DNAH5, DNAH6, DNAH7, DNAI3, DNAJC30, DNASE1L3, DNPEP, DOCK10, DOCK11, DOCK2, DOCK9, DUSP9, DYNC2I1, EBI3, EFCAB5, EFL1, EHHADH, EIF2AK3, EIF3B, EIF4G1, EIF5B, ELAC1, ELAPOR1, ELFN1, ELMOD1, EMC7, ENO3, ENO4, ENOSF1, ENPP2, EPSTI1, ERF, ERLEC1, ERVFRD-1, ESF1, EVC2, EWSR1, EXOC1, F2RL2, FAM107B, FAM135B, FAM184A, FANCI, FAT1, FAT4, FBLN1, FBXW7, FCHSD1, FCHSD2, FEZ2, FGD4, FGGY, FHIP1A, FIBP, FICD, FKBP10, FKBP15, FNBP4, FNDC3A, FNDC3B, FNIP2, FRK, FSTL4, FTO, FXR1, FZD1, G0S2, GABPB1, GABRE, GABRG1, GBF1, GCDH, GCKR, GCM2, GCN1, GET3, GJD3, GLYATL3, GNB1, GNPDA2, GOLGA2, GPR158, GPR27, GPRC5D, GPRIN2, GREB1, GRHL1, GRIA1, GRM3, GRM4, GRM8, GSS, GSTM3, GTF3C1, GUF1, H2AC14, H3C11, HABP4, HASPIN, HAUS4, HBG2, HDAC1, HECTD4, HERC1, HEXA, HFM1, HIPK3, HIRA, HIVEP2, HK1, HK2, HMCN2, HNRNPA0, HOXA4, HSD11B2, HSD3B1, HSDL2, HSP90B1, HTATSF1, HTR3E, ICE1, ICE2, IGF1, IGSF1, IHO1, IKZF3, IL1B, IL22RA1, IL24, IL2RB, IL3RA, INF2, INO80E, INSC, INSL6, INTS15, INTS7, IRS1, IRS4, ITIH5, ITPRIPL2, JADE1, JAK2, KANK4, KCNB2, KCNC1, KCNH7, KCNH8, KCNMA1, KCP, KCTD8, KDM3B, KDM4C, KIAA0586, KIF17, KIF21B, KIF24, KIF4A, KIF4B, KLHL38, KMT2A, KMT2C, KNTC1, KRT36, KRTAP26-1, KRTAP4-2, KRTAP6-1, L1CAM, LAMA2, LAMB1, LAMP2, LANCL1, LATS1, LCA5, LCLAT1, LCORL, LGR6, LOXHD1, LPA, LRBA, LRCH1, LRIT1, LRP1B, LRP8, LRRC15, LRRC24, LRRC69, LRRN3, LRTM3, LTB4R, MADD, MAGEB2, MAGEC3, MAGI2, MALRD1, MAN1A2, MAP1A, MAP2K7, MAP3K10, MAP3K14, MAP7D3, MAST2, MBD3, MCM8, MDGA2, ME1, MECOM, MED12, MED23, MED24, MEF2A, MEGF6, MEGF8, METTL18, METTL2A, METTL4, MFSD1, MGAT1, MIEF2, MIGA1, MMP25, MMS22L, MOGS, MORC2, MRFAP1L1, MRPL1, MRPL52, MSH3, MSL3, MTIF2, MTMR12, MTOR, MUC12, MUC16, MUC17, MYH7, MYO3B, N4BP2L2, NAAA, NACA, NBEA, NBEAL1, NBN, NCAM2, NCR2, NDST4, NDUFA9, NDUFAF7, NEB, NEMF, NEO1, NHS, NHSL2, NIN, NLGN4X, NLRC5, NLRP8, NMT1, NOS1, NOTCH2, NOTCH3, NPAT, NPHP3, NQO2, NRAP, NRF1, NRXN1, NT5C3A, NUDT19, NUP42, NYAP2, OAS3, OFD1, OR13H1, OR1N1, OR2D3, OR4D9, OR4K15, OR51B6, OR52R1, OR52W1, OR5M9, OR6J1, OR6N1, OR8G1, OVCH1, OXGR1, P2RY12, P3H2, PAPOLB, PAPPA, PARP8, PARP9, PBRM1, PBX4, PCARE, PCDH1, PCDH10, PCDHA3, PCDHB4, PCDHB6, PCDHB8, PCDHB9, PCDHGB6, PCDHGC5, PCF11, PCK1, PCNX4, PDE1C, PDE4A, PDE5A, PDP1, PDZD2, PELO, PER3, PHF8, PHKA1, PHKA2, PHKB, PHLDB2, PIKFYVE, PITPNM2, PITPNM3, PJA1, PKDCC, PLAGL1, PLCB2, PLP2, PLXDC1, PNN, PNPLA6, POGLUT3, POLI, POLR1B, PP2D1, PPARGC1B, PPCDC, PPEF2, PPFIA1, PPM1J, PPP1R3A, PPP1R9A, PPP2R1A, PPP4R2, PQBP1, PRAMEF2, PRELP, PRMT2, PRMT9, PRPF3, PRPH, PRRC2C, PRUNE2, PSEN1, PSME3, PTGIS, PTPN5, PTPRF, PTPRM, PTPRQ, PTPRT, PTPRZ1, PXDN, RAB11FIP4, RAB37, RAB3GAP2, RABGEF1, RAI2, RAPGEF2, RAPH1, RASAL1, RASGRP2, RB1CC1, RBM5, RCC1, RECQL4, REV3L, RFX3, RGS18, RGS22, RIC1, RIC8B, RIMS1, RIMS2, RLF, RND1, RNF139, RNF150, RNF213, RNF43, RNMT, ROBO3, RP1, RPAP2, RPGRIP1, RPL27, RPS2, RPS6KA1, RPS6KA2, RRAGB, RTL1, RTL9, RUNDC1, RYR1, RYR2, RYR3, SACS, SAGE1, SAMD9, SAXO6, SCD, SCFD2, SCN2A, SCN8A, SCO1, SDS, SENP2, SEPTIN4, SERINC3, SERP1, SETD1A, SETD2, SETD5, SETDB1, SH3TC2, SIRT4, SLC12A1, SLC12A2, SLC17A1, SLC19A2, SLC20A1, SLC22A10, SLC22A9, SLC26A1, SLC28A2, SLC35B4, SLC38A9, SLC44A2, SLC4A8, SLC6A15, SLC7A4, SLC8A2, SLC9A9, SLIT2, SMARCA4, SMARCAL1, SMCP, SMG1, SMG7, SMYD4, SNAPC4, SOCS5, SPAG17, SPATA13, SPATA31D1, SPMIP4, SPRR2G, SPRY3, SRRD, SSH1, ST3GAL1, STARD7, STAT2, STAU2, STK11IP, STK32A, STRN4, STXBP4, SULT1C4, SULT6B1, SV2A, SYBU, SYT1, SYT17, TACR3, TAF3, TANGO6, TARS2, TAT, TBC1D17, TBCE, TCAIM, TCHHL1, TCP11, TDRD12, TDRD6, TENM2, TENM4, TEX2, TIGD2, TLK1, TM4SF4, TMCC3, TMEM131, TMEM132C, TMEM223, TMEM45B, TMUB2, TNFAIP3, TNKS, TNRC6A, TOPAZ1, TRAF3, TRAM1L1, TRIM32, TRIM42, TRIM66, TRIP12, TRIP4, TRMO, TRMT1L, TRMT5, TROAP, TSKS, TSPAN4, TTC1, TTN, TUBAL3, TXLNG, UBA6, UBE2J1, UNC80, USO1, USP24, USP38, USP46, UTRN, VAC14, VIRMA, VN1R4, VPS11, VPS13D, VPS35, WASF2, WDR5B, WWC1, WWC3, XAF1, XIRP2, XRCC5, XRRA1, YIF1B, YIPF2, YTHDF1, YTHDF3, ZBBX, ZBTB2, ZBTB24, ZBTB37, ZBTB39, ZC3H12A, ZCCHC8, ZFR, ZKSCAN5, ZMPSTE24, ZMYM3, ZMYM6, ZMYND8, ZNF106, ZNF2, ZNF217, ZNF256, ZNF331, ZNF423, ZNF490, ZNF536, ZNF548, ZNF565, ZNF567, ZNF609, ZNF638, ZNF665, ZNF69, ZNF711, ZNF878, ZNF883, ZNF91, ZNFX1, ZRANB1, ZRANB2, ZSWIM8, ZWINT
